Paper: PMC6085636
Gene lists read by software from the paper's tables and supplementary files (Rummagene). Names were converted to human gene symbols, whatever the organism studied; row order is not kept.

Column: 13287_2018_Article_950.nxml--Gene_name
Caption: 10 DEGs associated with known PCOS characteristics are summarized in Table 2 and Table **3**  The top 10 significantly upregulated genes in polycystic ovary syndrome patient-derived induced pluripotent stem cellsIFI16CAPN6LAMA4IL18FOLH1BFOLH1TBX5FBP1AGLKIAA1324
Genes (9): AGL, CAPN6, ELAPOR1, FBP1, FOLH1, IFI16, IL18, LAMA4, TBX5
